Source: Rummagene, which extracts columns of genes from supplementary tables. Genes are given as human symbols even where the study used another organism, and not in the table's order.

Genes (5): CDH2, FHL2, TNNI3, TNNT2, TPM1
Column: bmjpo-2023-002024.draft_revisions.pdf-6-TNNT2

Genes (14): ACTC1, CDH2, DES, FHL2, GAA, GLB1, MYH7, MYL2, PKP2, RBM20, TNNC1, TNNI3, TNNT2, TPM1
Column: bmjpo-2023-002024.draft_revisions.pdf-26-TNNT2

Genes (8): LAMP2, LDB3, MYBPC3, MYH6, MYH7, MYL2, MYL3, MYLK2
Column: bmjpo-2023-002024.draft_revisions.pdf-30-Unnamed_0

Genes (8): AGL, GAA, GBA1, ITGA8, KCNQ1, RAF1, TTN, VCL
Column: bmjpo-2023-002024.draft_revisions.pdf-35-Unnamed_1

Genes (5): ADRB1, AGTR1, EDN1, EGR1, IGF2
Column: bmjpo-2023-002024.draft_revisions.pdf-45-Unnamed_0

Genes (13): ACTC1, CDH2, DES, FHL2, GAA, GLB1, MYH7, MYL2, RBM20, TNNC1, TNNI3, TNNT2, TPM1
Column: bmjpo-2023-002024.draft_revisions.pdf-61-Gene

Paper: PMC11149152
